Paper: PMC8187632
Gene lists read by software from the paper's tables and supplementary files (Rummagene). Names were converted to human gene symbols, whatever the organism studied; row order is not kept.

Column: 42003_2021_2204_MOESM3_ESM.xlsx-Fig_2a-Unnamed_0
Caption: Supplementary Data 1
Genes (52): ATP5F1A ATP5F1B ATP5F1D ATP5MC3 ATP5ME ATP5MF ATP5PF COX10 COX15 COX5A COX7A2 COX7B COX7C COXFA4 CYC1 NDUFA10 NDUFA11 NDUFA12 NDUFA5 NDUFA6 NDUFA7 NDUFA8 NDUFA9 NDUFB10 NDUFB2 NDUFB3 NDUFB5 NDUFB6 NDUFB7 NDUFB8 NDUFB9 NDUFC1 NDUFC2 NDUFS1 NDUFS2 NDUFS3 NDUFS4 NDUFS6 NDUFS7 NDUFS8 NDUFV1 NDUFV2 SDHA SDHB SDHC SDHD UQCR10 UQCRB UQCRC1 UQCRC2 UQCRFS1 UQCRH

Column: 42003_2021_2204_MOESM3_ESM.xlsx-Fig_2b-Unnamed_0
Caption: Supplementary Data 1
Genes (19): CS DLAT DLD DLST FLNB IDH2 IDH3A IDH3B IDH3G MDH1 MDH2 OGDH PDHA1 SDHA SDHB SDHC SDHD SUCLG1 SUCLG2

Column: 42003_2021_2204_MOESM3_ESM.xlsx-Fig_2d-Unnamed_0
Caption: Supplementary Data 1
Genes (13): ATP2A2 CASQ2 MYH7 MYL2 MYL3 MYL6B MYOG MYOM3 MYOZ2 TNNC1 TNNI1 TNNT1 TPM3

Column: 42003_2021_2204_MOESM3_ESM.xlsx-Fig_3a-Unnamed_0
Caption: Supplementary Data 1
Genes (32): ADRM1 PSMA1 PSMA2 PSMA3 PSMA4 PSMA5 PSMA6 PSMA7 PSMB1 PSMB2 PSMB3 PSMB4 PSMB6 PSMB7 PSMC1 PSMC2 PSMC3 PSMC4 PSMC6 PSMD1 PSMD11 PSMD12 PSMD13 PSMD14 PSMD2 PSMD3 PSMD4 PSMD6 PSMD7 PSMD8 PSME3 PSMF1

Column: 42003_2021_2204_MOESM3_ESM.xlsx-Fig_3b-Unnamed_0
Caption: Supplementary Data 1
Genes (9): BNIP3 BNIP3L NBR1 PGAM5 PHB2 RHEB SQSTM1 TAX1BP1 ULK1
